Paper: PMC12864045
Gene lists read by software from the paper's tables and supplementary files (Rummagene). Names were converted to human gene symbols, whatever the organism studied; row order is not kept.

Column: 41590_2025_Article_2381.nxml-Extended_Data_Table_1-Antibody_Panel
Genes (25): NCAM1, CR2, CD4, IL3RA, CCR6, KLRB1, CCR4, CD27, CD19, PECAM1, KLRC2, CXCR3, CLEC9A, KLRC1, PTPRC, CEACAM8, IL7R, CD8A, CXCR5, CD38, CD14, CCR7, CCR10, B3GAT1, CD24

Column: 41590_2025_2381_MOESM4_ESM.xlsx-7d-Unnamed_0
Genes (53): CBFA2T2, APPL1, NUBP1, FOXN2, BLTP3B, HK1, FAM107A, ATG4B, PDCL, SNAPC2, ZBTB3, ZCCHC7, DLX2, TXLNB, PXDC1, GGA1, RABEP2, ZNF345, POTEB, KLHL6, SPA17, MUC21, AP4B1, TGM4, TMEM74, TIMELESS, NCDN, METTL1, CLTB, ZBTB33, BNIP1, ATP6V1C1, CPLX1, LST1, DHX36, PDAP1, DCX, SEPHS1, TACC3, POTED, POLI, GAB1, EID3, PPM1E, SPACA7, IGBP1, CD247, PDE4DIP, TBC1D22B, GATD1, KHDC4, SNX19, TYMP

Column: 41590_2025_2381_MOESM5_ESM.xlsx-3d-Unnamed_0
Genes (9): IL17A, IL22, IL13, IL10, IL17F, IL9, TNF, IL4, IL2

Column: 41590_2025_2381_MOESM5_ESM.xlsx-4k-Leading_edge_genes
Genes (44): ESPL1, HMMR, CCNB2, CDKN3, PRC1, HMGB3, HMGN2, TROAP, UBE2C, RAD54L, AURKA, CKS1B, NSD2, CDC20, JPT1, NEK2, CCNA2, PLK1, ODC1, KPNA2, TACC3, TPX2, KIF4A, PTTG1, AURKB, CDK1, SLC7A5, UPF1, CENPF, TLE3, CKS2, KIF22, BIRC5, MKI67, TTK, KIF2C, SMC4, CENPE, TENT4A, NUSAP1, SNRPD1, MT2A, SMAD3, MCM5

Column: 41590_2025_2381_MOESM5_ESM.xlsx-4l-Leading_edge_genes
Genes (43): EBP, TXNRD1, LDLR, PSMD14, LGMN, TUBA4A, BHLHE40, CYP51A1, SLC2A1, DDIT4, FGL2, GOT1, PSMA3, FADS2, SLC37A4, SLA, DHCR24, GPI, PSMD13, PRDX1, DDIT3, ALDOA, GLA, AURKA, ADD3, IFI30, SLC7A5, GLRX, PPIA, HPRT1, SERPINH1, SLC1A4, SQSTM1, SCD, PLK1, PSMB5, ITGB2, SLC7A11, PSMC4, PHGDH, GBE1, PPP1R15A, GAPDH

Column: 41590_2025_2381_MOESM5_ESM.xlsx-4m-PIK3_UP
Genes (161): S100A6, RPL37, ATP5MJ, ALOX5AP, MX1, OASL, SUCLG2, ATP8B3, CD52, TNFRSF9, TMSB10, FABP5, H2AC25, CARD10, H2AJ, OAS3, PGAP3, ALDH3A2, PLA2G4C, DDIT4, IL27RA, ACP5, LCN6, CCR7, RPL39, IFI44L, POLD4, SEM1, GCHFR, LDLR, PSAP, FBXO41, U2AF1L4, EPSTI1, LY6E, LY86, OTOA, PRMT2IP, MS4A4A, COX6B1, IFIT2, NPIPB12, CETP, EPHB6, SPC24, CCNE1, BACC1, SMAD3, SYNPO, BEST1, CRIP1, NEURL1B, TROAP, CD27, HERC6, AUTS2, MX2, LGALS3BP, MS4A1, NQO1, XAF1, MOV10, CD44, COX8A, TRAF1, H2BC21, ETFB, DDX60, ACKR4, CPT1B, LGALS1, IGFBP4, EMP3, RPS28, USP18, IFI44, GAPDH, SYNGR1, TUBA4A, OAS1, AHI1, TNFRSF13C, MT2A, CYTH4, RPL36, PLEK, MAN2A2, CBR3, LPXN, CLECL1, PDE4A, LST1, SIDT2, BST2, IFI30, PRICKLE3, TOMM7, RPL12, PLP2, UBE2C, TCL1B, HLA-A, IFIT3, DHCR24, CRIP2, GBP1, MILR1, ABLIM1, AGTRAP, RAMP1, PRL, S1PR2, CAPN2, MELTF, CAMK1, SLCO4A1, NDUFB11, RPL37A, VIM, IFI35, RAB38, TMEM119, RPL41, PLSCR1, GSN, IGFLR1, MYRF, MYO1G, ARHGEF39, IFI6, CDC42EP3, TRIB2, IFIT1, S100A4, PTTG1, S100A10, MYO7A, PIF1, ABI3, CD99, CXCL8, S100A11, TESK2, CD83, TMEM258, RSAD2, ISG15, LMNA, IFITM1, NUDT7, NAB2, PARP9, COMMD6, CD82, SAMSN1, SFMBT2, ARL4C, IL10RA, CD86, BAALC, HMOX1

Column: 41590_2025_2381_MOESM5_ESM.xlsx-4m-Unnamed_7
Genes (1188): PARK7, DENND1A, CDK11A, RHOC, PSMG3, FAM50A, IFI44, PLEKHJ1, KLHDC2, NPIPB5, OPA3, DUSP7, HGSNAT, METTL22, DPH7, AGO4, FGF11, C19orf53, CD68, LSM4, AGAP3, SELENOS, OAS3, ORAI1, MARCKSL1, BPTF, TRIM41, MAL, RRS1, PRMT2IP, IL15RA, VPS4A, H4C14, RANGAP1, NOB1, BCLAF3, RPP25L, ANKRD36, CCDC85B, TOR4A, IFITM1, EVL, TMEM161A, QTRT1, CCR3, DCXR, CUL3, THEM4, PLBD2, HLA-DRB5, AKAP1, GALNT1, EEF1D, KDM2B, AEBP1, GRIPAP1, PATL2, PANK2, CCNYL1, COMTD1, SEC61A2, VILL, FARP1, ZNF821, RDH14, SMARCD2, HDAC7, SHARPIN, MICAL3, UBN2, PEX10, MZB1, PAAF1, ZNF496, ARHGEF40, PRR14, MICOS10, ATP5PD, MFHAS1, MXD3, EGFL7, NEK7, COMMD4, ATP13A1, CREG1, USP43, EIF3B, GAREM2, LACTB, CYBRD1, NFKB2, S1PR2, ARL17B, TLE4, STX11, CMTM7, DUS2, SAMD4B, PLEKHO1, ENGASE, MYO9B, CRELD2, SLC3A2, AIFM2, PRL, PI4K2A, H2AC18, NUDT18, TNFRSF1B, TMEM140, NEK3, AGAP9, NCF4, NAPRT, IFI30, CCNJL, TMEM184A, MRPS34, ATR, ELP6, HAUS8, HDGFL2, RERE, SLC25A42, RNF144A, GPR34, OTUD1, TMEM115, MBOAT7, ME1, FAM219B, UQCC5, TLE6, NLRP6, SMAD7, SLC48A1, ATP5F1E, FAM8A1, TUNAR, SIRAL2, SERPINB6, LCN6, PPP1R14A, SLC7A5, LRRC2, YPEL1, MTCL2, UBE2Z, COA1, SLC25A37, TIPE1, RPL22, ABHD17A, TMEM259, ITGB7, PPIF, FOSL2, CHKB, S100A11, IFIT1, RCCD1, FOXO3, SPAG7, PAOX, ODAD4, TMEM179B, NDUFA13, IFITM3, GABARAPL1, PPP2R2D, LGALS3BP, TK2, STXBP1, COQ10A, BCL2L2-PABPN1, PLA2G1B, CKLF, C11orf68, ATAD3A, PABPC4, RPL37A, ATAD3B, STX10, MTRES1, RELB, SLC25A28, SURF1, MRPS21, RTP4, IPCEF1, FSCN1, THBS1, MED15, FAM193B, CD83, CTIF, ZYX, FOXK2, RYK, C11orf98, STK40, GSN, PAPLN, FGL2, PTGER2, POLR3GL, MRPL11, COL5A1, HOOK2, HPCAL1, DNAJA4, ARMH1, CHD8, OASL, USP21, ABR, NDUFB9, TRAPPC12, RAP1GAP2, PSMA7, ZNF746, LENG9, STARD9, CDC42BPG, NIPSNAP1, DUSP1, ZNF677, ZNF282, USP18, TPRG1L, CAPNS1, HIVEP1, DBF4B, PKD2, FUT7, KIFC2, AMT, PRRC2B, QSOX2, NAA60, RHOBTB1, IFNGR2, C1QBP, TNFSF13B, RETREG2, S100A13, ICAM2, PRDX4, CYC1, CCDC9, ALDH2, ANGPTL6, INPP5E, RPS28, IGFBP3, SFXN2, NDST2, ANXA2, ZFP36L2, H4C15, USF2, MBD6, OTUD5, DPP7, UPK3BL1, KCNN4, CD22, SUN2, SERPINH1, SYTL1, HLA-A, IDUA, TMUB1, PHLDA3, RECQL4, ANKRD11, CHST10, SHF, STK36, NDUFAF6, GAPDH, FUS, ARSD, LY86, EHMT1, INPPL1, MRPL54, NPIPB12, SLC60A1, REX1BD, RAB4A, PDCD2, RXRA, CCDC12, RPL23, MOB3A, TAF1D, ESRRA, FBXL19, NT5M, TNFRSF18, HNRNPD, ST3GAL4, HTATIP2, TGIF2, C1orf35, CDK2AP1, ANKRD13D, YWHAH, TPRA1, DDRGK1, WSB2, RPS9, TCTN1, SLC10A3, TMEM91, SLC25A1, FBXW5, ADD2, ACAP1, SETD1B, KCTD17, COL1A1, ZNF251, AHNAK, ODC1, STK11, RAB11FIP2, RNF43, DOK2, KCMF1, NSMCE3, ALDH1L2, GSDMD, PCGF3, ABHD12, CLCN5, OTUB2, ZNF580, MAP6D1, PPP2R3B, SELENOO, AURKAIP1, RPLP2, TM7SF3, NOG, POLR2J2, IFI44L, H1-10, PITPNM1, RAB3B, PTPN9, CSTB, OPN3, ASNS, ITM2A, SNTB2, PTOV1, TNRC6C, PEX6, GNPTG, TMEM186, F8A3, OXLD1, TUBA8, TMEM44, NAA10, DZANK1, CATSPER2, FKBP4, HAAO, MLKL, ADCY9, RHOB, BOLA2B, ARHGAP24, DUSP28, HAL, DIPK1B, ASPSCR1, HINT2, RRP1, EPB41L4A, BEST1, CCM2, MAN2A2, SDF2L1, SLX1A, FHL1, PPP1R16A, GPX4, CHD3, TENT4A, NFATC2IP, NELFB, ZNF276, LAGE3, UNKL, RAPGEF1, TBC1D13, PRKRIP1, SCAP, RHOQ, ZSWIM7, CCN2, TRADD, MBD3, CNNM4, RFNG, SNF8, FADS2, CIRBP, TNIP2, TRAF4, RRP12, ADGRG5, TRIM25, UBP1, NQO2, CERCAM, DNAI7, HLA-B, TBC1D8, EFHD2, MILR1, HPS6, PPP3CB, GPCPD1, POLR2I, SMPD2, HLA-DOB, BIK, RRAGD, PTDSS2, TBC1D2B, KMO, CEACAM1, SH2B3, NDST1, RASGRP2, CCNB1IP1, PADI2, FIS1, CBLN3, ANXA1, RTN4, SH3BGRL3, RNPEP, AKR7A2, PTP4A3, FAM174C, PLCB2, LYRM9, TRH, IFIH1, MAST3, E2F4, TXN, ADPRS, CA11, HEXD, TSTD1, SPG21, CISD3, PTGS1, RPL10A, NIT2, CCNE1, NPIPB3, GTF2IRD2, VAMP2, SFPQ, PPFIA4, KYNU, TROAP, PON2, KIAA2013, ADCY6, CC2D1B, STK24, TOMM7, KCNH8, ADAM23, LRRC37A2, STUB1, PCBD2, HSPE1, RFX2, LGALS1, TRIM14, TP53I13, CXCL16, ARHGEF18, CUL4A, TXNL4A, HLA-F, ISG20, LCN10, PISD, SLC35A2, RPL36, FAM117A, PCYT2, COTL1, WDR5, INPP5A, ENTR1, CHTF8, COQ4, ANKRD36C, TECPR2, P4HTM, PPIB, ATF4, P3H1, CYBA, LCAT, ZNF319, RNF8, GET4, COQ2, KDM3B, PFDN2, TMEM256, ADAM15, CCDC163, CNPY4, BIN2, GZMB, ZBTB37, JUNB, LRRC47, SERF1B, MAPK8IP3, YTHDC2, KIAA0930, CACTIN, CDK9, DNAAF5, SLC25A10, CD5, ERICH1, EBI3, EP400, EMP3, ZNF213, EPS8L1, DNAJB12, ZMAT2, RNPEPL1, GALT, C2orf81, MT-ND6, PROB1, NPEPL1, STRN, IL27RA, IFFO1, NOL9, MCRIP1, RAD51C, RPL36A, SSR4, NPC2, DYRK2, AK5, NAXE, KLHL36, AKAP8L, LTBP4, DRAM1, POLRMT, PPM1G, HIGD2A, PNKP, EPSTI1, ZNF8, TEDC1, UBE4B, TP53I11, SLC2A8, BACC1, VIM, GUK1, TARBP2, TMEM129, FTH1, DAZAP1, AGAP6, IFITM2, NPIPB13, NRBP2, SULT1A3, LENG8, HSPB1, FMNL1, P2RX4, PRELID1, NAA25, ATRN, PLEKHG4, TMEM248, MZT2A, RNF166, ARL16, MTA3, UBTD1, LTBP3, TTLL12, RASAL3, SNCA, TMEM205, CSF2RA, AHCY, SIPA1, KSR1, TESC, FRY, BIRC3, KLHL22, NCOA6, PMS2, ATP1B1, CD300A, CDIPT, R3HDM4, DOCK5, ERLIN2, VPS51, LGALS3, ASL, ZNF688, DHRS7B, TSPAN5, LYL1, PKD1, GPAT2, ACP2, BST2, TXNRD2, TCIRG1, RPL6, ACAA1, OMG, GIPR, CLMB, ARRDC2, TRIR, KLHL5, CDK16, GALNT10, AUTS2, POP5, TMCC1, IGFLR1, CLPTM1L, TTL, PARL, PPP6R1, RNF220, NFKBIA, KMT5B, ZNF444, TPT1, ENO3, RPS19BP1, ZNF296, CPT1B, PHKG2, CTDNEP1, MRNIP, MAP2K2, STK16, USP42, ATP2A3, DDIT3, ARL3, TMSB10, TMEM119, NPLOC4, TYSND1, RUNX3, ABI3, SEM1, PLA2G4B, NEK6, ANXA2R, ZMIZ2, PIGQ, GNAS, CYB561D2, MRPL21, GNAI2, RNASEK, PNPLA2, AKAP17A, DHRS7, METTL21A, H6PD, KAT2A, PABPN1, POLR2J3, FDX1, SHFL, HES6, XPO6, LETM1, CCDC125, MFSD11, MRPL2, APOL3, HSPA1A, METTL1, CRIP2, MAP4K4, ZDHHC7, PIF1, TRAF1, GDPD5, ATP5F1D, CXXC5, MYRF, NFS1, GPRC5C, SMIM24, RBM6, HMOX1, S100A4, ARL6IP4, SLC15A2, INTS15, RIN3, ATG16L2, PPP2R5A, MOV10, PXMP2, CDC37, TAF1C, ISG15, TBKBP1, PLCH2, PEDS1, CFAP73, PARP6, TRMT61A, DNAJC5, CHMP2A, ESPNL, RTL8A, ASPHD2, PRDM15, FADS3, RCN2, CFAP119, RNF135, FTL, PLEK, TRIM66, SSBP4, EHHADH, TALDO1, FBXO27, CENPS, MPST, KIFC3, PREP, GRINA, MARK3, POLM, RNASET2, SIRT7, CGAS, PUS1, PARP3, CDKN2C, CHCHD6, COL27A1, ARSA, BAG6, USP22, SAMD7, CDC42EP2, ANKRD6, AXL, CD40, PSENEN, RPS7, CBR3, PPP6R2, NUDT4, FABP5, NKAP, MYEF2, CD4, VAC14, CUZD1, TSR3, ZDHHC24, H2AZ2, FAM216A, DDX17, RAB31, PTRH2, B3GALT4, PIGM, AHNAK2, RXRB, CCR7, PHYKPL, H1-4, DVL3, ANKLE2, CFD, TRPT1, TESK2, ARSK, GAMT, GGT7, HEMK1, TINAGL1, ALKBH5, ABCF3, ACAP3, MMP24OS, SDF4, ZNF738, UNC119, LAMP3, MAP4K2, MSRB2, GTF2I, TBC1D10B, ATXN2, DNM2, PWWP3A, DNAJC17, KCTD7, DTX1, HMGA1, GEMIN7, EXOSC7, DHX32, CD27, AKT1, TRAPPC3, SRA1, GRSF1, LONP1, OCEL1, CYP1B1, SLC25A23, RNF31, ROGDI, GGCX, OGFR, NFATC4, B3GAT3, MVP, FAAH, HNRNPL, CEMP1, MPI, YPEL3, JMJD8, B3GNT7, MZT2B, CABLES2, UBXN1, CCDC88B, CRYM, TYMP, PLEC, MAP2K1, TMEM127, ECI1, SLC25A34, DDT, MYO15B, NPIPB4, RABL6, FCER1G, SPRYD4, NOTCH2NLC, LUC7L, IGFBP7, RAB24, ATG4D, C1orf122, TMEM120B, STAT6, UNC93B1, FAHD2A, HACD1, THAP4, NSFL1C, LPAR6, RNF24, MAFK, TIMP1, PPM1J, ZHX3, CD99, RREB1, GPR108, MAP10, AMDHD2, ADAP2, XAF1, GSS, PPP1R3E, GABARAP, TRIM8, TAF6L, MYBPC3, NOP16, CCDC102A, CD81, TMEM165, SEMA4B, SSNA1, SLC26A1, MAK, ATRIP, MAF1, ACADVL, SRSF9, PRR5, PSMD9, LYZ, ACSS1, CAMK2G, CDPF1, ING4, GGA1, COX6C, ZFP2, B3GLCT, CALM3, GPR171, BLTP3A, AGR2, ZDHHC12, IFI6, SLC25A29, FBL, APOBR, DAP, CD63, PER2, PSMB9, ZNF658, NFKBID, KTN1, NOP53, GLYCTK, CSKMT, H2AX, AGPAT3, VKORC1, KRT10, SNRNP70, PIK3R2, SELENOW, RUNDC1, SUMO4, AFDN, H2BC21, HNRNPAB, BCR, TNRC6A, LHX4, GTF2IRD2B, ZNF316, NME4, SYNGR2, SPI1, PSPC1, CDK5RAP3, ARL17A, CXCL8, FAM219A, CACNB4, SLBP, GTPBP2, CNKSR2, PPP1R14B, SNX20, TNIK, KHDRBS1, COPRS, TYROBP, NPHP3, SPSB1, TTLL4, GMPPA, UBE2S, MEST, CAMK1, CLTB, CHKA, WDR81, ZNF839, LARP1, C12orf43, MED26, CAPN2, NEU3, NT5C, HCFC1R1, ANKRD61, RPL12, CARD16, AKNA, PABPC1L, TRIM11, CAPN10, PNRC1, TNK2, TRAPPC14, HDGF, ZNF488, NPIPA9, UROS, EBP, LASP1NB, BLVRA, MRPL20, MELTF, ETFB, FAM168A, TMEM106A, RELT, BOP1, ACTR1B, UPF1, LETM2, SRF, ITPKC, TMEM203, GSR, ACSM1, SLC38A5, RASSF4, HDAC8, MPHOSPH8, FAM110A, PPP1R12B, DBP, BTBD6, MMP24, RHOG, SNN, RRAS2, MTCH1, ALOX5AP, MOSMO, MEI1, PCNX3, ZNF785, UPK3BL2, RANBP1, NUDT8, C17orf67, INF2, MEF2D, PPAN, DHX58, EMP1, ATP8B1, ZBTB48, RAB5IF, GRK3, TFEB, PET100, MPC1, WIPI2, GSTO1, UBE2O, SLC25A12, SLC23A2, CASP10, TSPAN33, POLD4, CST3, S100A2, JUND, PRR4, TTC34, ANKLE1, SPG7, ZNF233, PARP12, AGTRAP, TRMT1, NDUFB11, EMC8, BCS1L, MAP7D1, NQO1, NTAN1, H4C8, MARCKS, EDF1, ODF2L, LMNA, HERC6, HAX1, CDC26, RBM25, CTSF, HLA-DQB1, GPR137B, CSK, MYO18B, BTN3A3, TNFRSF4, CARS2, TMTC3, MVD, TYMS, FBH1, ULK1, YBX1, FBXW4, RPL37, POLR1H, PIEZO1, TMEM160, IFI35, CHST11, ADORA1, CRELD1, ZNF362, HSF1, NLRX1, SFT2D3, GPR157, GPNMB, LTB4R, RRAGA, PPM1M, CDC34, MCOLN2, SAMD4A, LDLRAD4, CCDC85C, POU2F2, REPIN1, ARF5, S100A8, BTG1, UHRF2, CLCN7, TMEM258, ARPC5L, CRIP1, ZNF671, MEPCE, EMC9, KCNK6, ANTKMT, FUCA2, HDX, GLRX5, MLLT6, E2F1, ANKRD54, PHF19, MAP2K3, GNB1, ERCC1, SOCS1, ABHD3, APRT, MX1, KHDC4, ACSF2, SLC39A14, TMEM147, SCCPDH, CRLF2, RAB11FIP3, ZNF37A, ALKBH6, FAAP20, ATPAF1, SNRNP25, ELOB

Column: 41590_2025_2381_MOESM5_ESM.xlsx-4m-Unnamed_14
Genes (79): ALOX5AP, TOMM7, CPT1B, H2BC21, IFITM1, BACC1, XAF1, PLEK, S100A4, RPL36, RPL37A, TROAP, LGALS3BP, OAS3, ISG15, BST2, OASL, TMEM119, PRL, IL27RA, AGTRAP, CAMK1, GAPDH, CCNE1, AUTS2, IFI44, CD99, RPL37, SEM1, FABP5, LMNA, MX1, CCR7, MYRF, IFI6, NQO1, LY86, HERC6, MOV10, CRIP1, TMSB10, CAPN2, EPSTI1, NDUFB11, USP18, VIM, HMOX1, TRAF1, MELTF, CD27, PIF1, S1PR2, HLA-A, TMEM258, PRMT2IP, MAN2A2, RPL12, IFI35, CBR3, CD83, IFI44L, RPS28, S100A11, TESK2, CRIP2, IFIT1, CXCL8, ETFB, IGFLR1, ABI3, POLD4, MILR1, LGALS1, GSN, IFI30, BEST1, EMP3, NPIPB12, LCN6

Column: 41590_2025_2381_MOESM5_ESM.xlsx-4m-PIK3_Down
Genes (1444): VPS26C, ABCE1, NEMP2, POLR2M, ARL13B, ANK3, SLC16A7, ETFDH, APC, ALDH3B2, AP3B1, RNF6, EVI5, PTPN11, ZIK1, ZNF134, ZNF30, CTDSPL2, BZW1, AIDA, SYNRG, PRIM2, CASP3, EPHA4, USP38, CPSF3, EFCAB13, ANLN, RBL1, VPS4B, KIF15, HBEGF, RPA1, TBPL1, ESCO2, ARMCX2, TEX261, BICRAL, BMP1, STIL, GNPDA2, HMGCR, NR4A2, MAK16, GBP5, DST, ASCC3, AKTIP, HBP1, BIVM, GPBP1, AZIN2, USP30, AHR, TMEM68, ZNF81, SMAD1, ZNF260, TMX1, PIP4K2C, PPIL4, UMODL1, GYG1, VTA1, GTF2H3, GET1, CRKL, PPP4R3B, MTO1, HAT1, OXCT1, GNB4, SLC6A6, GCA, ARHGAP21, ZNF654, USP33, ATP6V1C1, ZFY, NAV1, COIL, WDR53, ARCN1, PRKAA1, PTP4A1, RBBP4, KPNA1, DDX10, MEF2C, RNF212, EXOC8, CEP126, TMEM131L, CPNE3, APAF1, CAPRIN1, SETD7, CAB39L, ZNF407, RGPD1, FAM76B, TMEM170B, HSPA2, WASHC4, FNDC3A, IPO7, DOLK, HIF1A, XPR1, GTF2H1, PRKAR1A, RSPRY1, VCF1, MPZL1, ZNF107, PAQR3, ARPC5, IFNAR1, RAF1, DNAJB9, MTA2, GRPEL2, ACBD7, CRBN, ZRANB3, RMDN1, NT5E, DIMT1, RBM45, CDCA4, SEH1L, MME, FAR2, SLC39A6, KIF11, YTHDF3, TNFRSF10D, SCYL2, FBXL5, SYNJ1, WDR7, TMEM126B, MTM1, RRM1, ZNF268, PANK3, ENPP2, RCOR3, ROBO1, MTERF3, FAM76A, PLCD1, SCN3A, GART, GABPA, VPS13B, ZMPSTE24, DCP1A, USP46, PAFAH2, TTC27, EPB41L2, CUBN, CDC42SE2, ZNF273, RSPH3, DNAJA2, AQR, TFAM, EDEM3, EML4, SLC35D1, AHCTF1, VCPIP1, ZNF627, BBS7, ISOC1, ZFP1, GATB, MDM2, FRS2, ETV3, ZYG11B, CD180, SNAP29, BORA, ITPR3, NCOA3, G2E3, TMEM38B, NR3C1, GNL2, SLC71A1, BLTP3B, ARMCX5-GPRASP2, TMED8, NHEJ1, SNX4, EMSY, SENP7, ZNF20, KLHL15, KDM3A, CDCA7L, ZCCHC2, YIPF5, DDX21, PCM1, LYPLA1, LTA4H, CD96, GOLGA7, TM9SF2, ZNF169, CCNJ, MARS2, PDLIM5, ACAP2, EPM2A, ARK2N, ADSS2, UHRF1, GPSM2, CEPT1, KLHL28, NAT1, TMEM67, NUP58, CALU, WRN, C2CD3, C10orf88, JAK2, CYB5R4, CLINT1, NARS1, ABCB4, RASD1, COQ6, ZNF280B, HSPA13, ZNF620, ZNF267, RBM18, APEX2, TRUB1, RECK, MKRN2, REEP5, IARS1, PDE1B, REL, ZNF845, TNFSF4, KLHL8, ZBTB21, EOGT, RNF13, RNF2, TCF19, ZNF682, USP45, DHX40, CREB1, ZNF721, WDR43, ZMYM6, GLUL, FGD1, AP4B1, FEN1, DIAPH2, ZCCHC4, ZNF43, EIF2B3, AIRIM, PIK3R3, ZNF790, SINHCAF, CCDC6, ARHGAP5, GPR155, TP53INP1, STXBP3, NR1D2, ERG, WDR44, KCTD2, RABGEF1, CCSAP, DENND4C, RIC1, TRIM37, BLOC1S6, CDC45, SEC23IP, ZNF229, CLTC, XRN2, DUSP11, LCP2, TWF1, HIPK3, AP3M1, USO1, MCM6, F13A1, PIK3CG, EIF4G2, RAB11A, COPG2, PDE4D, NEK8, FOXN2, APLF, SEC24D, SCFD2, RTL6, ZNF302, ZNF440, SUCO, EXOC5, EXOC2, DOCK10, PLEKHF2, RECQL, TOPORS, CLPB, MOB4, PRMT9, COG6, SLC27A2, BTK, ZNF432, BUD13, FSD1L, TSPYL4, ELF1, METTL16, C2orf42, RAP1B, LYSMD3, MTMR6, IQCK, LIAS, HSPA6, PRKCI, SPCS3, TMBIM6, ZSCAN5A, TCEANC2, E2F8, SECISBP2L, NFYA, FAF2, RO60, RBM41, SLC30A9, KRABD5, FYTTD1, HSDL2, VDR, PNPT1, MYC, EPB41, ARMC8, HYAL3, ZNF473, FBXL3, ZFAT, ZNF124, ZSCAN31, ZNF117, SLC31A1, LHFPL5, ARPP21, CASTOR2, EBF1, DYNLT3, ZNF778, KBTBD6, ARID2, CPSF6, GDAP2, NUDT12, LZIC, PPP1R3B, ZNF184, TASOR2, RGS5, STK17B, MAD2L1, ZBTB24, NSDHL, LMBRD2, RELCH, BRIP1, DCPH1, ATP11A, SLC9A5, ZNF236, ZNF525, ASPH, RALGAPB, SLC35A5, DDX3X, VIRMA, ZNF443, STAG1, SMARCA1, ZNF699, ZNF256, SDAD1, TAF2, HTD2, TNPO1, NUCKS1, RAB10, CKAP2, LAMP2, ZNF345, BLZF1, ABHD5, ZBTB26, ZC4H2, ZNF649, MAGT1, CASP8AP2, TMLHE, RIMOC1, MED9, EXO5, JPT2, COMMD2, L3MBTL3, PRKACB, FAM13B, GMCL1, TLR10, CKAP5, FBXO42, AP1AR, SS18, PRNP, NXT2, PIP4P2, TLR9, CBL, DEPDC1, CAT, TAF1A, WDR3, TCF12, BIRC2, CD99L2, SUV39H1, TSC22D3, UFM1, PHF6, RTKN2, SHOC2, ZNF644, TAGAP, ZFP30, ZNF736, SEC22C, SKP2, PEX19, RANBP2, FASTKD5, NPAT, TCEA1, FAM111B, XPO7, TSGA10, SLC30A6, OGFOD1, TBC1D23, GID4, NUDCD1, PRKCA, USP31, CAND1, ZNF564, RPGRIP1L, ARHGAP11A, PCNX1, VWA5A, BTBD3, TOP2A, ZNF852, SP4, BARD1, ZHX1, SLC39A10, SLC25A32, LDAH, ADCY3, CPM, BUB1, ERH, TNFRSF17, NEDD1, STPG1, PAPSS1, FAM117B, OBI1, ZFR, FAM91A1, ANKRD50, DSE, SEC24A, ZNF146, ZNF681, ANTXR2, DHX57, MELK, LMAN2L, APPBP2, NARS2, ECHDC1, MAML2, CDC50A, EFL1, BTF3L4, PEX3, RBBP9, CFAP44, RFX7, OSBPL9, AGL, C2orf69, IFNLR1, ARMC9, FBXO22, DHX15, ZNF680, ATL3, WDR4, FAM185A, GOPC, FTO, LIN7C, TUBGCP5, MRTFB, GLCCI1, EFNA1, SCFD1, MOSPD1, FBXO28, DENND4A, CYP2U1, ABCG2, TMEM39A, PDIK1L, SLC14A1, CTPS2, RAB1B, TMPO, TPD52, POP4, MBTPS2, EMC1, DSCC1, FKBP7, MTMR7, TBK1, IBTK, POLR1F, E2F3, ZNF92, CYP51A1, PEX1, BCAT1, GINM1, COPB2, MRPS10, AK4, SRBD1, N4BP2, SPOPL, UBE3A, DHX29, CTHRC1, CERT1, CNTLN, CMTM6, SLC36A4, ATP6AP2, CLMN, ZNF675, RBM48, VCL, CAPZA2, BBS2, SMG9, DPP8, SHLD2, GPAM, RNF185, ZNF823, ZNF571, PBK, LNPK, UBR7, GAB1, KLHL24, DSTN, MXD1, PUS7, ZNF41, CLIC4, PPAT, ERAP1, DNAJA1, RABL2A, MOCS3, STX7, DCK, SPATA7, SRP9, CCDC102B, PMS1, PNPLA8, CD2AP, SNX10, CSGALNACT1, KPNA3, ALDH1B1, AUNIP, NDC1, SHQ1, NANP, ZNF630, ZNF136, G3BP2, NCOA4, ZNF714, WBP4, DGCR8, CTR9, ZNF285, DCLRE1B, ZNF501, WASHC5, TENT2, POLR3A, CDC7, PC, VPS11, PRPF40A, PECAM1, SLC25A46, TTC24, ZNF701, DPYD, ZNF766, LAMA5, RAB8B, LY75, TNFSF8, CPSF2, ZNF708, OTUD6B, TBCEL, RASEF, USF3, ZFP64, QPCTL, CGGBP1, ENO2, CETN3, ERI1, GNB5, LPP, ABRAXAS2, CAAP1, GTF2A1, TTC32, TSLIG2, BMP3, TMEM209, PAPOLA, VIL1, RUMY4, GALM, E2F7, DNA2, CPEB2, UTP20, SLC33A1, SP1, BCKDHB, ZNF652, AMACR, CHST2, RAG1, MBLAC2, RAB14, NCBP1, LZTFL1, KIF24, TRAM1, CYTIP, ZNF420, UBASH3B, RAD17, IMPA1, CHORDC1, ZNF772, FBXL4, NUP107, FIRRM, TSPOAP1, SWT1, ADAM10, APPL1, CLCC1, ZNF519, G3BP1, BCL9, FBXO48, CCP110, ZNF669, RPS6KC1, ACBD5, ZNF215, ZNF518B, ELP4, SKIC3, CCDC82, DOCK9, EXTL3, STIM1, MRPL39, FIG4, FBXL17, COPA, ERMP1, DOP1A, MINDY3, RLIM, PIK3R4, STAG2, EEA1, LIN52, RNF41, PARG, FAABTP, ABL1, RAP2A, DDX31, URB1, UFSP2, DDX28, FMO5, MGA, MBP, NCEH1, RRN3, FASTKD3, STYX, PTBP3, EMC2, SEC23B, PIAS1, ACVR2B, OIP5, ZNF148, CLCN3, ZNF786, ZKSCAN3, ZNF492, MCFD2, BNIPL, SMIM14, EDRF1, KDM4D, RABL3, MTAP, ANKRD27, ACTR3, RFC3, MED23, GOLM2, GRAMD1B, WDR75, ASTE1, PEX2, TTC21B, CCND2, ATAD2, GIN1, WASHC2A, ZNF160, API5, RNGTT, KLHL20, DDX52, UTY, AZIN1, ZSCAN26, DIPK1A, RELL1, PNRC2, ZNF678, RAB5C, INTS8, IL1RAP, NBAS, PRRC1, SIKE1, MOB1A, ZBED11, POLA2, EHD3, PLEKHO2, C1orf198, ATXN7L3B, CENPQ, TRIM39, CCDC138, CTNNB1, KIF1C, CFL2, IMPACT, TNS3, ZNF286A, WDFY1, CEP120, ULK2, KIF2A, TMEM267, CEP20, CHM, SCRN1, OPA1, SERPINB10, SIRT1, SCAI, SNRK, AMPD3, C5orf15, FBXO5, SMC2, ZC3HAV1, SLC30A7, PARP4, SLC35B4, ACSL3, ZNF888, FAM217B, ZNF451, MYNN, NAA30, RANBP6, ZFHX3, ZBTB34, COPB1, PTPRC, PSMD5, FBXO3, CDC73, ARHGAP19, SPTA1, AMD1, LPCAT2, SMG7, SCN9A, OSBPL1A, RAPGEF5, ARHGEF3, CANX, GIMAP2, NEMP1, SLC16A14, STK26, RBBP8, C5orf24, RAB15, NUDT21, SPICE1, MTPAP, OSBPL8, KIDINS220, GNPAT, SLC38A9, CSTF2T, ZNF610, EIF4E2, HDAC9, ANXA4, VMA21, HTR1F, MTPN, YY2, NNT, ZNF614, MZT1, ZNF292, TMEM263, BTRC, PPM1H, MBNL3, TAF15, GAL3ST4, LITAF, LIG4, SGCB, TSNAX, WDR47, CHRNA10, IPO8, TAF9B, CD109, SMC1A, THAP1, CRYZ, ATP8B4, CENPL, SH3RF1, MIER3, APOOL, ABL2, DBR1, EDA2R, CDC23, CCDC91, SGMS1, OSTM1, MBNL2, DNTT, STAM, CEP76, MRPL19, DRC4, SNX13, ENOX2, OSBPL11, PITPNB, TMEM268, SEPSECS, SPTLC1, YWHAZ, NUP214, DCAF17, PDPK1, CCNT1, NBN, SEC23A, ZSWIM1, LGALS8, TRMT10C, KCTD10, AP2B1, PAPOLG, C4orf46, SLC38A2, LRIF1, GTPBP4, TET3, BLOC1S5, NME8, USP1, NFYC, PRKCZ, GINS1, ADPRH, AMOTL1, IPO11, CYLD, RNF121, WDHD1, ZBTB3, TNFAIP8, GBP4, UHMK1, TFRC, ZNF623, FAM221A, TMED5, C2CD5, ZEB2, FOXRED2, ZNF619, DEPP1, CILK1, DZIP3, PRPF4, HADH, PLLP, PSAT1, ELL2, NAPB, LMAN1, ARPP19, SLC49A4, DLAT, OTULIN, YEATS4, RNF138, IREB2, PGM1, DCP2, KHDRBS2, WWOX, SESN3, SSR1, ZNF14, ITSN1, ZDHHC20, STK3, LLGL1, CFAP97, RB1, MAPRE2, UFL1, PDK1, PTPN1, IQGAP1, RAB21, RNF111, AKAP7, ZNF850, NEDD9, KIAA1143, RNF38, CCNE2, POLR3F, NBPF1, ZNF230, ZDHHC13, PDE12, ABHD13, ZMYND11, USP47, HHIP, USP53, BMI1, ZNF436, NCAPD3, MAP3K7, SPOP, DHX9, C5orf22, NEK2, RRM2B, ALG13, SANBR, UTP15, USP28, HNRNPK, CARNMT1, GSTCD, BACH1, POLR1B, NMD3, RIF1, CHMP2B, SASS6, GALNT4, DTD2, ACADSB, HEATR5A, PDP1, SACM1L, MTRR, SDE2, SLC5A3, ATP7A, MGAT2, STK38L, SUPT20H, ABCA1, GAPVD1, TRAPPC6B, KLHL9, C1orf74, ASF1A, TWSG1, TRIM6, FOS, ASB7, LIPA, ATP1A3, KIF17, FANCI, DDB1, KLHL14, ZBTB43, PPP1R2, CTH, RAB18, ZNF28, ANO6, CLEC17A, ZNF430, SLC9A6, RP2, NRAS, GORAB, OR2B6, ZNF566, UBIAD1, MAPK6, UCHL5, SUZ12, ZNF761, ICA1L, TRMT61B, BAG5, COPS8, ZNF646, SCAMP1, ZNF441, UBA2, F2R, SOCS5, TNKS, ARL6IP6, EXD2, ZNF10, NCOA1, TRAF6, KBTBD4, OCRL, DENR, ARL6, GCH1, PPP6C, ALCAM, NLK, TTC17, C1GALT1, ISG20L2, ZNF257, ATP6V1A, USP54, HLTF, FBXO21, NUP93, HEATR1, GTF2H2C, ZNF449, C21orf91, PPP1R12A, MMUT, DNAJB14, DDX20, FANCC, VPS26A, PLAGL1, ELP1, ZNF24, ASB13, RBM47, TRO, RMI1, FAM114A2, ASH2L, LYST, FOCAD, TYW3, ZNF100, ERCC6, POLR1A, ASH1L, INTS10, LIN9, GPR180, ALG10, MCM10, UBXN7, AFTPH, SEL1L, MEX3C, MCTP2, ZBTB6, KIF18A, ACTR8, ELOVL2, PPP4R2, ZNF573, SLC25A40, ZNF638, NUP42, ANKRD13C, ZNF347, PCDH9, VPS50, KIAA0040, INSIG2, ACOX1, SPTSSA, MSS51, ARB2A, NAA50, CRY1, ARL5B, CEP19, MCM4, RAB3GAP2, ELMOD2, PRMT3, UEVLD, TRIQK, RB1CC1, TIPARP, COG2, ARL15, APIP, ELK4, ZNF597, EGLN3, CHUK, SLC35B3, APP, SLC35F5, DCAF7, PELO, PRKD3, SNX19, LACTB2, SMC3, MAP3K1, ATAD1, ZNF805, ZC2HC1A, DPY19L4, PTCD2, MCM3, EEF1AKMT1, COX19, PPP2R1B, EPRS1, CHAF1B, PGGT1B, UBXN2A, RIPK2, LRP12, ABHD10, SMARCA5, PRPF8, WDR36, ZBTB39, ZNF880, TMOD3, INTS2, GFM1, LRRC3, STOM, PAM, PRELID3B, GTF2B, ZNF304, TMEM25, TMF1, KDM4A, GNAI3, USP9X, PTPRE, BUB3, CEP68, ENDOD1, TMED2, MSH2, ALDH18A1, DDIAS, PLRG1, FNBP1L, GALNT7, KIAA1586, VPS41, SCO1, TUT7, ATL2, ADK, KLHL11, AP5M1, PDCD11, WASF1, MTHFD1, ZDHHC9, INO80D, BAG4, USP37, RPAP3, FAM135A, MANEA, CEMIP2, SPIN4, TOR1B, FAR1, RAB39B, DNMBP, HMG20A, PGM3, ZNF791, DTL, KIF16B, ASS1, ATE1, PIK3C2A, ZNF592, AASDHPPT, PIK3CA, MIGA1, EXOC4, LACC1, PARP2, TMOD2, ABCC2, RAB6A, UMPS, DCUN1D1, KLHL27, ZNF225, MAT2B, CNST, LRPPRC, RAB33B, MORN4, CAV1, RAB3GAP1, ZNF354C, AK9, UBE2E2, HINT3, SLC38A1, GIMAP6, DCAF13, RESF1, SNED1, ZW10, ENC1, TRMT44, PEX13, PATL1, TRIM46, COG3, GUCY1B1, DMXL1, NUP160, ZNF615, PDS5B, SPTY2D1, PUM1, PJA2, RNF144B, C5orf34, NMT2, MMD, LANCL1, ICE2, ZBTB33, CNOT7, SORL1, MON1A, PEX5, SLC41A3, ZNF780A, EMB, NAPSA, WDR35, CDC40, GPATCH2L, RBMXL1, ZNF587B, CDK14, ECT2, MRPL50, BDH1, ALG11, TDP1, ARHGAP18, ZNF45, CCNG1, HACD3, ZMYM1, ROCK1, PCGF6, ZNF730, TUBGCP3, CREBRF, TRMT1L, BBS10, BUB1B, NAT10, SELL, VAMP4, IP6K1, DR1, RGPD6, RFK, ZKSCAN8, PLK2, CIPC, PVR, RLF, RAPGEF6, TPP2, JKAMP, VAPB, COQ10B, MGME1, MIEF1, MED1, PRDM10, LRP5, WDR76, ANGEL1, UBA6, STXBP4, SMAD5, CCDC152, AASDH, SLC35G2, OR10Z1, FRMD5, ZKSCAN5, TTC33, SERPINB8, IL6ST, CEP85L, GANC, GNAI1, ACSL4, KIAA0753, DARS2, MED21, LRRC8C, KIF4A, KCNA5, ZNF543, SPAST, LRCH3, ETNK1, TRIM23, RBM15, PDE4B, XPC, NUP155, TAX1BP1, SVIP

Column: 41590_2025_2381_MOESM5_ESM.xlsx-4m-Unnamed_24
Genes (112): EIF5A2, SEC23A, ACSM3, OSTM1, LIG4, ETNK1, RFK, TMEM38A, BEST3, ABCA1, ARL5B, WDR35, KLC2, LYPLA1, BCAT1, CCDC136, TMEM263, DENND4A, SCML2, ARHGAP12, ERGIC1, LRRC58, LAMP5, WASF1, VDR, BCL11A, CTPS1, ABHD15, ZFY, HDAC9, UHRF1, SOD2, TRIM23, CCDC112, WAPL, SCN9A, PPP2R5E, PTPRK, ADAM19, UBE3A, REXO2, OSBPL8, CCND3, EDEM3, RAPGEF5, ZYG11B, PRRT3, JAK2, EIF4A3, GDF9, FAM76B, CCNJ, RRM2B, SCRN1, PTPRE, BTBD3, DIPK2A, SOCS2, SCYL2, EFR3A, CASTOR2, SERP1, GMCL1, SMAD1, LYRM7, ZBTB21, BMP3, NDFIP2, ARPP21, CRYBG3, ZMAT3, CHUK, P4HA2, DEPP1, ZNF92, FBXW11, SELPLG, EIF4G2, HOXA10, EPB41L5, CNN3, XBP1, MYO1C, RASD1, PCDH9, RNF144B, USP28, BBS12, ZNF442, BTBD1, RAG1, ZNF100, TP53INP1, LPCAT2, GOLM2, OTUD6B, GAB1, RIMS3, CHST15, RUSC2, SLC8A1, ANKRD33B, ZNF451, CYYR1, EFCAB14, DNTT, APBB2, CCNT2, ZBTB33, APP, IRF4, MCTP2

Column: 41590_2025_2381_MOESM5_ESM.xlsx-4m-Unnamed_31
Genes (47): HDAC9, JAK2, SEC23A, LYPLA1, GOLM2, RNF144B, FAM76B, ZBTB21, VDR, SCN9A, TRIM23, ARL5B, RAG1, WASF1, ETNK1, DENND4A, ZNF451, ABCA1, GAB1, ZNF100, BCAT1, GMCL1, CHUK, MCTP2, UBE3A, SCRN1, EDEM3, RAPGEF5, DNTT, TMEM263, TP53INP1, WDR35, PTPRE, BTBD3, CASTOR2, OTUD6B, SMAD1, BMP3, LIG4, EIF4G2, ZYG11B, ZNF92, UHRF1, RASD1, CCNJ, APP, USP28
